Gene lists read by software from the paper's tables and supplementary files (Rummagene). Names were converted to human gene symbols, whatever the organism studied; row order is not kept.

Genes (7): E2F7 E2F6 E2F2 E2F5 E2F3 E2F4 E2F1
Column: bsr-38-bsr20181264.nxml--E2Fs
Caption: Lastly, **Table 5**  Correlation of E2Fs’ genes expression with OS in GC patients with differentiation degreeE2F1E2F2E2F3E2F4E2F5E2F6E2F7

Paper: PMC6435564
